Paper: PMC4046638
Gene lists read by software from the paper's tables and supplementary files (Rummagene). Names were converted to human gene symbols, whatever the organism studied; row order is not kept.

Column: v1.xml-Table_1-Transporter
Genes (13): SLC30A1, SLC30A4, SLC30A5, SLC30A7, SLC30A9, SLC39A1, SLC39A14, SLC39A2, SLC39A3, SLC39A4, SLC39A6, SLC39A7, SLC39A8
